Paper: PMC12094075
Gene lists read by software from the paper's tables and supplementary files (Rummagene). Names were converted to human gene symbols, whatever the organism studied; row order is not kept.

Column: dvaf010.nxml-Table_3-Gene_name
Genes (6): ABR, CASC3, LEP, LOXL1, SANBR, SERPINA1

Column: dvaf010.nxml-Table_5-Gene_name
Genes (78): ABLIM2, ADCY9, ADORA2A, ANKRD55, ARHGAP42, ARMC9, BDKRB1, BLCAP, C12orf57, C2orf81, CABLES2, CCDC40, CDH4, CES4A, COL6A3, CREB3L1, CTIF, DOCK9, DPP6, EBF3, EIF2S2, EPHB1, FAM170B, FGFR1, FGGY, GAK, GAL3ST3, GPS1, IGFALS, IKBKE, ITPR3, IZUMO1, KALRN, KIF2B, KRT79, LAMA3, LAMB3, LFNG, MADD, MED15, MVD, NBAS, NCBP1, NCOR2, NEDD9, NHEJ1, NME5, PALM2AKAP2, PATJ, PDGFRL, PLA2G4F, PLXNC1, PPARGC1A, PRKAR1B, PTCH1, QTRT1, RASSF2, RGS3, RORC, SH2B2, SLC34A1, SLC47A1, SLC6A2, SNAP47, SNTG2, SNX19, STK33, STK35, TBC1D1, TBXAS1, TENM4, TMCO4, TMEM131, TRIM62, UBE2QL1, WDFY3, WSCD1, ZNF354A
